Gene lists read by software from the paper's tables and supplementary files (Rummagene). Names were converted to human gene symbols, whatever the organism studied; row order is not kept.

Genes (892): STYK1, PCDH8, NPBWR1, RNF220, PPM1E, HES3, ST8SIA3, PCDHA7, H3C11, PTH2, DUOX2, STXBP2, KDR, PHOX2A, SLC6A1, APC2, PCDHA13, AIF1L, GLDC, DACT2, SLC35F4, TRIM17, ADAMTS18, DLX2, ST8SIA2, HOXB3, GAMT, CRIPTO, DNAAF3, GATA5, CERS3, SRCIN1, ADAMTSL5, LHX8, DGKZ, DRD5, HES5, FZD2, ASCL2, PCDHA5, PDE2A, SRRM3, GPR139, GATA3, CA10, CACNG2, FBLL1, GFY, HOXB7, GIPC3, PPARG, HOXD12, NEFM, SCNN1B, EPHA8, SLFN13, GJD2, BTBD17, ZSCAN18, AMN, NRARP, SORCS2, ZNF695, MTNR1A, SLC22A16, ULBP2, KRTAP1-5, CRMP1, FBN3, TMEFF1, EPO, IL32, RHPN2, C16orf54, BAGE5, ZFR2, MCAM, PITX2, NPTX2, HOXB8, PRKCG, POU3F4, PCDHGA6, LHFPL4, MT3, HES2, TRIM31, SHANK1, HOXB1, ZSCAN1, GRIN2D, SLC16A11, C10orf53, SOX14, PAQR4, HOXB13, RXFP3, TMEM45B, GBX2, KCNQ2, RHBDL1, BHLHA15, SIX3, MMP25, BOLL, SOX18, RNF224, VWA5B2, PRSS57, FEV, MEX3D, EMB, TOX2, LAMA5, DCDC2C, PCDHGA7, OTOP1, B4GALNT2, ADRA2B, TMEM176B, DENND1C, CBX2, RESP18, EPHA10, MCTP1, TCF15, TSHZ2, NODAL, CACNA1I, GRIN1, VAX2, GABRQ, ZDHHC11, HCRTR1, EQTN, BSX, ZNF578, TMEM130, PRDM13, CPLX1, SNAP25, GNG4, FOXL2, MGAT3, KLK10, BAGE3, FNDC10, NKAIN1, KLC3, GJB6, LEP, JPH4, SHTN1, NECAB2, KCNJ4, SLC7A14, FRRS1L, SLITRK1, YPEL4, ACP7, TCERG1L, ADAP1, LRRC25, GPR25, NTRK3, SMIM24, SCN5A, POU4F3, NCCRP1, SNCB, HRH2, WNT16, FGF19, ITGAL, ENTPD2, KRTAP9-1, VSTM2L, PPP2R2C, TEKT1, KCNK12, ADAMTS8, TMEM132A, CLDN7, STX1B, CBLN1, MGAT5B, GCGR, PCDHGA12, SIX6, CXADR, L1CAM, BMP8A, BAGE, ZNF544, WNT3, ATP8A2, CUX2, OTX2, KLF14, NKPD1, ADCYAP1, MAL, NPAS1, CARMIL2, GOLGA7B, IRX1, AQP5, FOXN4, ADAM11, CXCL14, FOXE1, OVOL1, SHISA7, PDX1, TRPM4, KCNN1, PDE4A, IRX3, SLC18A3, GCM2, PCDHB10, CRYBA2, PIK3R6, SBSN, PLEK2, DPYSL4, CELF3, GFI1B, CCDC63, CHGA, TTC9B, TMC6, NKX2-5, CATSPERZ, PRR18, PCDHGA10, TPTE, RAB39B, SYN3, RDH8, CRIP3, MMP9, KCNK4, ELAVL3, EGFL7, P2RX2, PRAC1, NXNL1, KLHDC7B, SYT7, TMEM63C, SYT15, VAX1, PCDHGB5, PTCHD3, SLC60A1, SLC8A2, NCAN, SIGIRR, BRINP1, CAMK2B, BHLHE23, LHFPL5, DUOXA2, ALPI, LCN8, CHRNA3, ATP2B2, MMP28, H4C11, PCDHB6, FBXL16, DNAH10, EFNB3, NES, KCNC3, RBP7, FOXF1, NXPH1, LSR, TULP1, ARX, GJC1, ANKRD30BL, GRK1, AKAIN1, BCAN, TESC, PAXX, LINGO3, MROH5, KCNS2, MARVELD3, LMX1A, ABCG4, PCDHGA8, H2AC25, PFN3, HCK, SPINK2, LRCOL1, HOXB5, TUBB4A, CALY, PCDHA2, CDH1, NPPB, RASGRF1, HCN2, ALPP, DMRT3, PRSS36, RSPO4, TCAP, AVP, KDF1, DOCK2, AZU1, MEIOC, SLC7A4, DSG3, OLFML2A, SRRM4, USH1G, FOXF2, PHOX2B, LIN28A, GDF7, CADM3, H4C7, CBLC, SYT6, PRTN3, LMTK3, LCN6, NKX2-6, PALM3, LMO1, KCNH3, GAL3ST3, TLX3, HID1, NKX2-8, RSPO1, SLC6A20, TMEM151B, FOXR1, FAXC, ROBO3, UCN, GATA2, PCDHGB2, FBP1, THY1, PSKH2, DIRAS1, TRIM36, RHCG, GLT1D1, KCNA5, RASIP1, RLN3, PRAP1, TMEM176A, MYBL2, NKX6-1, KCNA7, AP3B2, HOXB9, SYT1, PNMT, HS3ST6, PTGER1, GPR6, PGCKA1, KRT28, KANK3, H3C7, DMRTA2, PCDHGB3, MAST1, SLC16A12, EBI3, TMEM235, ACTL6B, SLC7A10, JAKMIP1, EDN1, ESPN, PNPLA5, DRD2, SHANK3, RASSF10, S1PR5, ARHGEF4, SOWAHB, SLC32A1, KRT19, BNC1, KCNG2, ISM2, DOC2A, RAB39A, DPEP1, KRTCAP2, KIF25, FADS6, ARHGAP40, RAX, ANKRD30B, ISL2, KIF17, ASCL4, TFAP2A, NKX2-3, PIANP, SACK1H, LYPD6B, KLK13, ASTN1, PLK5, ESAM, EPHX3, SACK1F, CNIH2, FCHO1, TMEM181, PRSS21, PDIA2, CALB1, GPRIN2, SNAI3, NR5A1, CAMSAP3, ASIC4, GPR50, ANKRD33, NPW, BDNF, AGAP2, CACNA1A, WNT10B, FA2H, EGR4, KREMEN2, NKAIN4, SYNDIG1L, BEND4, SLC4A11, DLK1, MEIS3, SLC6A2, EPCAM, TEKT2, PGLYRP4, EPS8L1, MUC5B, MEIOB, LY6H, RIMS4, CCDC177, ADRA1A, NTSR2, SMTNL2, MLN, TFR2, PRSS22, BAGE4, DPYS, BHMT, TMEM125, KIAA1217, TNNI3, MEST, KCNA4, CARD10, B3GNT3, WNT6, PCDHA1, SCG5, PNOC, PTPRN, GPRIN1, CAMKV, SEZ6L2, SLC30A3, DEGS2, SHISA6, RRAD, H4C5, PCDHGB1, SKOR2, PPM1N, KRTAP1-4, ARHGDIG, PERM1, CNFN, CPNE7, PIWIL1, ZBTB8B, RIPPLY3, KCNC1, PTCRA, CLPSL2, ATOH1, GAST, PRSS8, HOXC12, NMNAT2, CDX2, CACNG6, HEYL, CTNND2, IL11, ACAP1, HBM, MOV10L1, TBXT, GRM1, SYT5, CA4, CPLX2, PCDHAC1, MLNR, RYR1, SP7, DLK2, RHBG, GRB7, DUSP9, COX6B2, TLX2, NOTO, NOXO1, C2orf78, MADCAM1, MYRIP, AMER2, LIN28B, NTN3, CIMAP1B, NOTCH3, SALL2, KRTAP17-1, H3C6, ERC2, FRMD5, ADGRA1, RAB3B, NANOS2, PRR23B, ASGR1, PVALB, MMD2, FIGNL2, TTC34, IQANK1, KCNH6, GRM4, DLX4, KCNJ6, KCNK3, CGB2, HOXB4, CHRM4, SLC13A5, PAX5, KCNJ9, SRMS, DNASE1L2, WNT10A, ADAM33, HBA1, SLC22A31, IFNL4, THEMIS2, HRH3, H2AC8, POU4F2, ATP2C2, CDK5R2, FBXO39, AJAP1, LGI3, SHD, PPP1R2B, MSLN, L1TD1, EXOC3L2, CLDN6, PAX6, TMC5, GPR4, CYP2W1, TDRD10, CLDN9, MIXL1, CDH22, WDR86, PRSS12, DIPK1C, RASSF2, PGLYRP1, GRID1, SLC25A2, PCDHB9, CDX4, H2AC7, TBX20, SELENOV, OTOP3, MEFV, HS3ST2, EPN3, HOXC13, NMRK2, ANKRD63, FOXH1, CYP2S1, REEP6, RASAL3, ZSCAN10, CHRND, TAF7L, RNF222, H4C13, SDR16C5, ECEL1, SLC22A7, VSIG2, ESRRG, SKAP1, FAM3B, NEUROG3, NETO1, C1QL2, ANK1, PRSS33, GRM6, CLEC4G, SLC6A3, PRSS41, TLCD3B, NMBR, STAG3, SLC17A6, VSX2, PPP1R1B, MMEL1, PCP4L1, SLC5A5, SYT13, SHISAL2A, ZSCAN31, NOTUM, SYCN, PCDHA12, PLEKHD1, MUC12, TUNAR, PCDHGA1, BICDL2, ZIC4, STMN3, CLDN3, CCDC185, C12orf56, CRB3, XKR7, ADCY4, PAX7, ALOX5, TFAP2D, MMP21, PCDHGA9, CASKIN1, GJA4, CADM4, LCNL1, SEZ6, CCDC166, SLC24A4, APOE, UNCX, TMEM179, DRGX, TNFRSF25, HPCA, LPAR5, EPPK1, CACNA1E, NKX6-2, MFSD6L, CABP1, CD248, ELANE, PLIN5, ARHGAP8, WNT7A, TNFRSF13C, FOXB1, NEUROG1, GAL3ST2, TMPRSS2, MOGAT3, ALOX15B, HOXD13, TM6SF1, ALOX15, CD70, SYCP1, P2RX5, NFE2L3, ITGB2, DUSP11, SH2D3A, CPLX3, A1BG, PCDHA3, PGBD5, ELOVL2, PCDHGB4, MYOD1, KRT24, TINCR, TTLL10, SULT4A1, PCDHA9, PCDHA8, PCDHA10, GPR12, ANO9, CACNA1B, ZPBP2, PRLHR, TBX21, TAFA4, C2CD4C, TEKT4, CWH43, PCDHB3, LAD1, NEUROD1, SLC34A3, PCDHGA11, TMEM190, CAMK2N2, LCN10, EXOC3L4, CELSR3, GABRB3, ZNF729, SLC10A4, PCDHB2, OLIG3, RBM46, DLL3, PIK3CD, ZFP42, SLC17A7, H2BC26, LRRC10B, SLC6A11, EFNA2, PAX1, HBQ1, KCNC2, FSCN2, OTOP2, NEUROD2, CARTPT, TTBK1, SYT2, GRP, PLPP2, GJB3, TTYH1, CCER2, HMX2, ILDR1, GRIN3B, HAP1, SFTPC, KCNQ1, TGIF1, SLFN12L, CRYGD, OR2A12, NEFH, B3GALT5, NPY4R, IGF2BP1, PALM, KCNA3, CYP2E1, PCDHA4, NHLH2, FOXL2NB, MYT1, SLC6A13, RGS11, SHISA8, OLIG2, TMC8, SPIB, GNG13, H3C4, DTX1, ATP1A3, PLPPR3, GABRB2, LRG1, CHRM1, PRAC2, TRIM46, PDLIM1, CFD, BARHL1, GPR160, C12orf42, NANOG, PCDHGA5, ANKRD34B, SLC6A5, NRG3, PRR35, H4C6, UNC13A, HTR6, FSD1, CPXM1, POM121L2, AMER3, SKOR1, GAL3ST4, RTBDN, UTF1, ALX1, SYPL2, SNAP91, GUCY2D, ZNF560, LHX3, ANPEP, SCRT1, C10orf67, SERPINF1, HAPLN2, ARID3C, CELF5, SHE, HOXB6, PRODH, HMX1, EPOR, CKM, PCDHB8, CBFA2T3, NRXN2, FGF17, NLRP6, NAT16, CFAP74, OLFM2, DBX1, PCDHA6, IZUMO1, NAV2, TBC1D10C, MISP, RTN2, LRRC71, EEF1A2, CABP7, GJA3, PTPN5, UTS2R, PCDHB13, GPC2, NOVA2, IL17C, XKR4, GSC2, SLC12A5, HBA2, FOXI3, MATK, RAD21L1, ANKRD34C, BIK, TBX1, AFAP1L1
Column: 41467_2018_5573_MOESM33_ESM.xlsx-Sheet1-Unnamed_2
Caption: Supplementary Data 31

Paper: PMC6128860 (part 7 of 7)
